Paper: PMC11127460
Gene lists read by software from the paper's tables and supplementary files (Rummagene). Names were converted to human gene symbols, whatever the organism studied; row order is not kept.

Column: 12967_2024_5250_MOESM1_ESM.docx-1-Genes
Genes (5): CCN2, NPPA, NPPB, NRF1, TFAM
